Source: Rummagene, which extracts columns of genes from supplementary tables. Genes are given as human symbols even where the study used another organism, and not in the table's order.

Genes (8): PDCD6IP, RAB7A, SDCBP, SDC1, RAB11A, PTPN23, TSG101, RAB25
Column: 42003_2025_8344_MOESM2_ESM.pdf-2-Gene_name

Genes (6): RAB7A, RAB11A, RAB25, RAB35, RAB27B, RAB27A
Column: 42003_2025_8344_MOESM4_ESM.xlsx-Figure_1-Unnamed_6

Paper: PMC12163080
